Paper: PMC6731103
Source: Rummagene, which extracts columns of genes from supplementary tables. Genes are given as human symbols even where the study used another organism, and not in the table's order.

Column: oncotarget-10-5298-s002.xlsx-Table_S11-Unnamed_1
Caption: as apoptosis, proteasomal catabolism, response to DNA damage, and DNA repair (Figure 2A and **Supplementary Table 3**)
Genes (49): ADORA2B, ALG9, BAMBI, BRD2, CDC20, CDC42, CDKN1B, CLOCK, DBI, DECR1, F5, FOSL2, GALC, GPER1, GPR176, HOXC10, KIT, LSM2, LYN, MAP3K14, MAT1A, MCUR1, MDH2, ME1, MKNK2, MMP1, MYC, NFKBIA, ORC1, P2RY12, PEPD, PHB1, PHB2, PMM2, PRKDC, PRPF4, PSMB2, PTPN1, RASSF5, RBM15B, RIDA, RRM1, SIAH2, SLC25A4, SLC39A8, TNFRSF1A, ZAP70, ZNF521, ZNF768
